Paper: PMC3600331
Source: Rummagene, which extracts columns of genes from supplementary tables. Genes are given as human symbols even where the study used another organism, and not in the table's order.

Column: GRP2013-145253.nxml--Antigen; GRP2013-145253.pdf-0-Antigen
Caption: the HPC specific markers (OV-6), Ki-67, and p53 protein. The data are summarized in **Table 1**  Primary antibodies and their dilution ratioCK7CK19HepPar1OV-6CD117CD34CD90Ki-67P53
Genes (6): CD34, KIT, KRT19, KRT7, THY1, TP53
